Paper: PMC7060396
Source: Rummagene, which extracts columns of genes from supplementary tables. Genes are given as human symbols even where the study used another organism, and not in the table's order.

Column: cmar-12-1523.nxml--Degree
Caption: top 10 genes based on Degree, Closeness and Betweenness identified as potential hub genes (**Table 3**)  The Top Ten Genes in Each of the Three Main ScoresNode NameSPP1SSTDRD2PTPRCMMP9ICAM1TLR8IL13RA2APOEMAGEA1
Genes (10): C3, CCL4, CXCL1, CXCR4, FPR2, ICAM1, MMP9, PTPRC, SAA1, TLR8

Column: cmar-12-1523.nxml--Betweenness
Genes (10): C3, CCL20, CCL4, CXCL1, CXCR4, ICAM1, MMP9, PPBP, PTPRC, TLR8

Column: cmar-12-1523.nxml--Unnamed_4
Genes (10): APOE, DRD2, ICAM1, IL13RA2, MAGEA1, MMP9, PTPRC, SPP1, SST, TLR8
